Paper: PMC2695565
Source: Rummagene, which extracts columns of genes from supplementary tables. Genes are given as human symbols even where the study used another organism, and not in the table's order.

Column: v1.xml-Table_I-Protein
Genes (16): TMC1, ANO7, TMC8, TMC2, TMC6, ANO6, TMC4, TMC5, TMC3, ANO4, ANO9, ANO1, TMC7, ANO3, ANO2, ANO5
